Paper: PMC6295643
Gene lists read by software from the paper's tables and supplementary files (Rummagene). Names were converted to human gene symbols, whatever the organism studied; row order is not kept.

Column: Table_1.DOCX-0-Gene_ID
Caption: metabolism, innate immune response, inflammatory response, cell division and differentiation, and carbohydrate metabolism (Table **S1**)  Click here for additional data file
Genes (36): DAZL, IFIT2, LCT, IRF7, SIMC1, CHKA, SYCP1, CFH, ANGPTL3, SERPINI1, SACS, KRT8, DDX4, PHGDH, PLAUR, APP, HSP90AA1, HSF5, GSTA1, FETUB, MBP, INF2, CCL19, RSAD2, C3, APOA4, DDX43, DNAJA4, EFHC2, STAT1, ODC1, CAB39L, FMO5, STAG3, ZCCHC24, DRC7

Column: Table_1.DOCX-1-Regulators
Caption: metabolism, innate immune response, inflammatory response, cell division and differentiation, and carbohydrate metabolism (Table **S1**)  Click here for additional data file
Genes (13): IL5, PARP1, KRAS, SAMSN1, IL3, PPARG, PIAS1, IRF1, NFATC2, BDNF, ERBB2, CSF2, LCK

Column: Table_1.DOCX-2-Regulators
Caption: metabolism, innate immune response, inflammatory response, cell division and differentiation, and carbohydrate metabolism (Table **S1**)  Click here for additional data file
Genes (9): ACKR2, IRF1, DOCK8, PARP1, IFNA2, RIGI, TRIM24, SP1, EPO

Column: fendo-09-00749.nxml--GENE
Caption: highly elevated by NP, BPA and the mixture compared to the untreated control (Table **5**)  Comparison of microarray analysis and qPCR resultsIFIT2RSAD2IRF7GSTA1CYP27B1Vtg1LRP8RBP4INSR
Genes (11): DMRT1, IRF7, RBP4, RSAD2, INSR, IFIT2, GAPDH, CYP27B1, LRP8, AR, IGF1

Column: fendo-09-00749.nxml--Upstream_regulators
Caption: highly elevated by NP, BPA and the mixture compared to the untreated control (Table **5**)  Comparison of microarray analysis and qPCR resultsIFIT2RSAD2IRF7GSTA1CYP27B1Vtg1LRP8RBP4INSR
Genes (27): IFNA2, IL3, STAT1, CSF2, LDLR, SOAT1, IRF7, GHR, APOA1, SASH1, BRD2, PPARG, IRF1, SP1, TSC2, FIGLA, IFNAR1, HGF, APOA4, IFI16, DOCK8, IL1B, ERBB2, RXRA, AR, AHR, IL27

Column: fendo-09-00749.nxml--Gene_name
Caption: highly elevated by NP, BPA and the mixture compared to the untreated control (Table **5**)  Comparison of microarray analysis and qPCR resultsIFIT2RSAD2IRF7GSTA1CYP27B1Vtg1LRP8RBP4INSR
Genes (8): CYP27B1, INSR, IRF7, GSTA1, LRP8, RSAD2, IFIT2, RBP4
